Paper: PMC11684051 (part 1 of 3)
Source: Rummagene, which extracts columns of genes from supplementary tables. Genes are given as human symbols even where the study used another organism, and not in the table's order.

Column: 13098_2024_1555_MOESM13_ESM.xlsx-Sheet1-ensg
Genes (1176): SLC7A6 IFNA2 DOK6 SUOX B3GLCT ELMO3 TRAFD1 INSRR LRRC4 PTPRF CELF4 ALDH2 CD3D PLCB2 GLB1L2 ILRUN IKZF4 FAHD2B HARBI1 RGL2 CD69 DRD2 HECTD4 IL7R KLRB1 UBA7 ANXA9 MRM2 ADAMTSL3 PCDHA8 NT5C2 CTSS PRUNE1 FHOD1 IFIH1 ACAD10 UQCR10 PRMT1 TBKBP1 TNFRSF11B UBE2D3 KIF21B H1-4 YRDC ZMAT5 REEP2 DDX59 VRK2 DONSON CD274 LRFN5 PRXL2B HTRA1 UBASH3A BLTP3A RBM6 CACNB2 PCDHA13 SBNO1 MYBPC3 MAP2K5 MMP16 FEM1A ST3GAL3 MAIP1 RAI1 NIPSNAP1 NFATC1 PPP1CC CD80 ARFGAP2 TMEM50B YLPM1 SCAPER NR3C1 PCDHA6 GPS2 KLC1 RASSF7 PRMT7 DKK1 ATP6V0D1 PROX2 RIPOR1 ESRRA TMEM60 C15orf61 TTC12 DNAJC28 CDH8 CELSR3 TRPM6 STAG1 LPP CEP57L1 ITSN1 ERBB4 TSNAXIP1 UQCC5 TBC1D5 TRIM38 CUL3 RERE RAVER2 RPRD2 ZZZ3 HSD11B2 MTMR7 RASGRP1 USP34 TMEM106B C16orf86 SLC9A5 ARL3 DZIP3 GOLGA4 OLFM4 PHETA2 ZKSCAN8 ACO2 ELAVL4 BRINP2 IL2RB THOC7 STAT1 ALMS1 PCDHA11 RNF41 CACNA1I H3C12 METTL25B STH H2BC1 RNF123 KCNH7 MINDY1 GALK1 LRP4 FTCDNL1 OR2W1 FGF21 RPS6KA4 PDIA3 NTRK1 ATP6V0B PCDHA12 FIMP1 SKP1 DLST PRKAR2A MTF1 CTCF ITPR3 PGBD1 RASIP1 SLC12A5 NSD3 PSMD6 GALNT10 NXPH4 FOXE1 SESN1 SEMA3G SLC15A3 SET PFDN6 ISG20L2 GNAT1 CXXC5 FANCA RTKN2 AGBL2 CD226 TMEM89 FOXN2 SEMA3F CDK10 BSN GIT2 EML5 ARHGAP1 WDR73 GSDME PSMB7 HSBP1L1 PALS2 H2AC6 ZC3H10 IL2RA ITGB4 SLC9B2 STAC3 ZSCAN12 SMDT1 SLC39A8 NOSIP SYNGAP1 CYP17A1 IHO1 PCDHA10 ADAD1 ERCC8 TPO SPG7 MED8 PAX5 BAG5 MYL6 SLC66A2 RPH3A ARHGAP27 DRC3 NICN1 RPS26 ZNF184 ACTR5 MACF1 ZNF592 DPEP1 ANKRD63 TOB2 PRRG2 H1-6 ZMYND10 FDX2 TRMT61A CRHR1 DCC PLIN3 TMOD1 NGEF BCL11B E2F4 AP3B2 TAOK2 MACIR DENND1B P4HTM SLC1A2 TBX21 POLR3H TIE1 OR2B3 POM121L2 STAR BAD TULP1 MMEL1 ZC3H14 GDPD3 TCTN1 RGS6 TMEM131 ZNF652 PCSK7 PLCL2 DDX6 CTRL CLP1 OPCML H1-2 H2AC11 PTPN12 GNAI2 MAD1L1 PCDHA1 ZCCHC7 TMEM266 STIMATE IP6K3 NDUFS5 AP1M1 CHMP1A FADS2 CCDC88B PMEL CLCN3 OR5V1 ZFYVE21 PRKD3 SCT MLN HSPE1 ITIH1 MSRA SNRPC DUS2 RILPL2 NDUFA6 THADA ETFA TFAP2B PFKFB4 STAT5A HFE VWC2L ST13 SCAF1 LY75 GPN3 R3HDM2 ALDOA GHDC CSDC2 HYKK CARMIL2 ARHGAP44 AMBRA1 POP7 KCNJ13 AGRP NDUFAF2 POGLUT1 ALPK3 CCR8 DAGLA TIMP4 GLS PLEKHG4 TBC1D13 TBC1D15 EXOC3L1 MUSTN1 ARID5B MAGI3 PPP2R3A SLC9B1 H1-1 SMIM15 GPM6A DOC2A RPS13 LAMB2 PACSIN1 ARTN DDHD2 PSMB10 XPO1 RFTN2 NCKIPSD PLGRKT DPH2 PDE10A MAPT ITIH3 ACVR1B BACH2 WBP2NL CRIP3 PSMA4 NUP160 CNOT7 GMPPB SGF29 ACD FCF1 TMEM161B NTN5 HIPK1 AREL1 CIART SMARCC2 RHOA SLC32A1 TBX6 GLTP TSNARE1 SLC7A6OS OTOA CCDC71 ATP2A2 NEK4 RANGAP1 RETNLB CCDC24 SLC35G2 THOC5 PREX1 ATPAF2 SIK3 ATP5MG PHF1 ARCN1 LRRTM4 C1QTNF6 FAM89B TOM1L2 PHTF1 PHLDB1 H3C4 TRNAU1AP SLC17A3 CRB1 PRR12 HORMAD2 IMPDH2 CYB561D2 CAPSL OLFML3 TLR9 TRIM8 FEN1 TCHP IMMP2L TNFSF11 NEMP1 MRPS30 PCDHAC2 ZNF276 NRN1L CDHR4 SH2B3 NSUN6 ASPHD1 CHRNA5 TRMT112 PCDHA4 FAM222A VPS9D1 SUFU VGLL3 ESRP2 TRAIP NKX2-4 PIK3R5 ACVRL1 HAPLN4 CUTA SH2D2A NUPR1 IPO13 KCNB1 STAT6 ABT1 MSL2 B3GAT1 RASSF1 TLCD3B CREB3L1 KAT2A FANCL COQ10B SULT1A1 SPI1 HYPK TRIM14 HIRIP3 CEBPZOS PCDHA2 FYN HAVCR2 TCTA ACAP1 CD247 TAPBP BTN3A2 H2BC12 CORO2A CD6 CAPZB ETF1 NUTM1 SLC45A1 SYT16 INPP5B AUH CTNND1 ABCC10 SLC68A1 CPT1C SKOR1 PFKFB3 L3MBTL2 ARMC2 KLF7 MFAP4 MAU2 RBM34 AS3MT ARIH2 YJEFN3 NPRL2 HORMAD1 PBRM1 CSTPP1 GLI1 EXT1 NAB2 MAS1L CLN3 EP300 SON ZER1 DUSP6 FBXO11 TSSK6 MEI1 IP6K2 CENPM NKAPL C2orf69 ZEB2 CHRNA3 MSH6 CD3G BRAP PA2G4 LPAR2 LCAT LSAMP TSTD2 IQCH ICOS CHADL DNAH1 MYH15 CACNA1S METTL9 PCDHA7 RNASET2 H1-5 GRIN2A SND1 TTBK1 ITGB3 DCLRE1B SLC26A6 ZC3H7B CHD7 C1orf210 MTCH2 CKAP5 CDK2AP1 FHL3 WDR47 CEBPZ MAMSTR RAVER1 IGSF9B GNB2 IZUMO1 COL19A1 NPEPPS MAN2A1 NISCH GLYCTK YPEL3 SULT1A2 METAP1D KCTD13 PRKD1 STAB1 ACTR1A NDUFA13 ITIH4 ABCB9 FNBP4 VPS45 ELOVL7 TCF7 ARMC12 GGPS1 MYL2 CEP43 IFNGR2 CTNNA1 DLX2 UQCRC1 SF3A3 ZKSCAN3 BTN3A3 AKT3 STAT3 NDUFAF7 ECM1 SLCO6A1 CAMKV MYO15A H4C8 SLC17A1 EPO ARHGAP31 EFHD1 SGIP1 SLC17A2 H2AC7 SNU13 KCNK4 BOLL NKX2-2 SPRY2 NDUFS3 PPIP5K1 SNAP91 CD302 PHF20L1 PPARG WDR82 HSPH1 APH1A CABP7 ELMO1 KANSL1 ZNF281 NEK1 PLCB3 PHF5A USP4 CIP2A TUSC2 ZSCAN23 BCL2L15 DNAAF11 NANS SHMT2 CTLA4 SERF2 MAPK3 ASCC2 NSF CNTN4 JAK1 XRCC6 CDHR5 RBM17 H1-3 ARB2A UBE4A NDUFAF3 PLCL1 CLTA SCAND3 PCLO COL7A1 SNORC AMT NCOA5 ZNF823 ZNF322 CD44 INKA1 FOXP1 TAC3 LRRC8A SHANK3 PLEKHO1 TGM7 ZNF391 PIK3C2A INSR RAB27B APOA1 RAB5B ANP32E AMIGO3 FAM178B TMEM208 PPP1R14B ANP32B SPATA33 NT5DC2 HBS1L IGSF6 DRG2 ZNF311 ZSCAN2 VSIG2 RRAS PTPN22 TMX2 KDM4A RAD51B STON1 TCF4 LCMT2 TANK PLA2G15 ZNF365 HMGN4 WDR76 GABBR1 C3orf62 EGR1 UBAC2 C1orf54 CCDC134 CYLD H3-3B TNFRSF14 ASTN2 ZSCAN29 SNTG2 NAA25 IL21 CACNA2D2 FRMD5 NAGA ZSCAN31 MED19 MRPL24 NCAN OR2J3 DPEP2 TBXAS1 KIAA0825 CRYZL1 CEP128 PRDX5 RFT1 TEF FHIT PAFAH1B2 LY75-CD302 CENPT STAT4 DALRD3 TPPP3 GFOD2 FUT1 MARS2 POU5F2 NKX2-3 B4GALT2 KIF14 PTPMT1 GPX5 ENKD1 HSPD1 TICAM1 MTMR3 IFT81 SPATA2L KLHDC8B ZNF536 PCDHA5 LY6H CHRM4 ESYT1 YPEL4 NABP2 TRIM27 TRMO SLC22A7 RAC2 CAVIN1 FUT2 TSHR UNK TIMMDC1 XRCC3 NRBP2 ZNF804A ZDHHC5 DAG1 FGFR1 CACNA1D TAGLN PTPRT ADM5 C3orf49 NMB MAPK7 KCTD19 NDFIP2 IRF7 GPR137 H2AC13 SLC25A20 BAZ2B APOC3 CELF1 APOBR CDK2 FKBP5 NAT8 MDK CILP2 ABHD17C RAB2A PLEKHA7 KLF12 SFMBT1 ZNF165 NUTF2 PHETA1 H2BC5 ESAM MTRFR WNT3 PKN3 SDCCAG8 MANEAL BTBD18 VPS29 SNX8 SRPK2 H2AC1 HIPK2 ZDHHC12 SLC12A4 AHI1 ARL6IP4 MAPKAPK5 RSBN1 IRF3 XPA SUGP1 H4C11 RAPSN SPCS1 GLT8D1 NRDC PCDHA9 UNC13D HEMGN BDNF LRP1 PMM1 ZSCAN9 INHBC PCDHAC1 LRRC36 PHTF2 DYNLT5 YTHDF2 NUDT1 FES KLF6 PRCC RPS6KA2 SCYL1 UBAP2L GATAD2A CCR6 EFCAB13 MIGA1 CAMSAP2 ISL2 PPP1R13B ZNF318 HSPE1-MOB4 PTPN11 SPPL2C ANKRD44 C1orf122 DDX28 SLC17A4 COLEC10 LEMD2 USP19 VEGFB CLEC2D KYAT1 PPM1M H2BC13 MATCAP1 GMEB1 TNFRSF13C TRANK1 ZKSCAN4 GIGYF1 PLPP5 F2 STAT5B TMEM115 SLC25A38 OR12D3 LRRN3 ITK MARCHF7 TCF20 EDC4 FOXP2 ATG13 FURIN MPL BAP1 NEURL4 CPEB1 THAP11 VPS37A AKIRIN1 H2BC4 LSM1 BORCS7 TUBGCP4 SPOUT1 PTGIS ANKK1 B9D1 ZSCAN16 ZNF408 GARIN3 SNX29 IP6K1 OR2B2 ANKRD11 ARID4B KCNG2 CD28 NEGR1 GNL3 PPP4C BHLHE40 GPR183 SEPTIN3 TMEM39A EHBP1L1 IL27 FAM180B UCN2 SNX20 OGFOD2 CYP2D6 ZNRD2 TM6SF2 MSANTD2 INHBE PLEKHA1 PLEKHM1 TMEM258 SIDT2 PDE4C ADCY7 MYB BRD7 HCN1 MEF2C RSBN1L KIFC1 BTN1A1 WBP1L TGFB2 TWF2 PRKG1 FADS1 ENDOG RAD9B MMRN1 SEC11A SATB2 SLC6A9 PCDHA3 IQCN NEK6 ZNF491 ZSWIM6 IL2 NOX4 JUND SCGN SPEF2 NCK1 KMT2A HYAL2 GID4 QRICH1 KDM4B CTSK SREBF1 MLH1 ALAS1 METTL15 NF2 C1QTNF4 ZBTB9 GPX6 CNNM2 PPP1R16B BAG4 PPP1R21 ERP29 VAV3 ANAPC7 EPHX2 SLCO4C1 MFAP1 CACNA1C OR2B6 NRGN GART ELOVL1 LMNTD2 STON1-GTF2A1L CCDC63 SORCS3 SULT6B1 SLC66A1 TMEM219 PPTC7 H2BC15 MAN2A2 DESI1 BTN2A1 TAMALIN GCA GMIP CDC20 BEND3 CTTNBP2 HSPA9 AGBL4 TOMM20 BANK1 SHISA8 CIMIP7 ETV6 FXR1 SCML4 CA14 ZNF440 TKT PTK2 DNAJC19 IRF4 OR2J1 PRPF3 CD40 HAX1 PRSS16 INO80E SMPD3 NUCB2 ZDHHC2 SREBF2 TLR3 TTC34 EPM2AIP1 ANKS1A FKBP2 IREB2 NFATC3 PCCB ATXN2 SLC28A1 OPRD1 TAF11 CLU COA8 EGR2 C12orf76 TRAT1 ARPC3 FGD2 SZT2 SLC39A13 CARMIL1 TP53BP1 DDB2 SNX19 PRKCD TMEM71 LETM2 PSMC3 ERBB3 KPNB1 BTN3A1 NCBP1 POU2F1 QARS1 MYRF PBX4 MARK3 H4C3 PITPNM2 PTPN2 GPR18 LTBP3 CYRIB OSBPL3 EPN2 PHRF1 RBM26 RPL41 SPATS2L ANKRD13A DGKI TYR ZGLP1 FOXO1 GOLPH3L RAB20 ARMS2 DPYD STRC RNF214 PHF7 TARS2 SFXN2 PARD6A NAB1 DPEP3 WDR6 DLX1 AP4B1 STT3B GCG BCL2L12 AKAP6 SPATA13 RAB5C GRM5 LRRFIP2 MAPDA TYW5 COL9A1 XRN2 KMT2E CX3CR1 CSMD1 ATXN7 ELL3 INAVA RPS6KL1 MYO1A GRM3 CHRNB4 NOD2 PSKH1 DHX58 FMNL1 HVCN1 PUF60 BLTP1 RPL6 TMEM116 SPIRE2 SERINC4 SANBR MAP1A CALN1 UQCC2 TG RANBP10 KBTBD4 STIMATE-MUSTN1 DGKZ RPS17 SELENOH LPCAT4 KMT5A CKB FOXK1 ZDHHC1 SF3B1 TRPV4 ARNT CUX2 AKR7A2 COP1 AGO2 MED7 CISD2 FAP ACTR1B MANBA GIGYF2 MPHOSPH9 FAM216A QPCT BAK1 H2BC11 COXFA4L2 DEMA1 BTN2A2 MOB4 DGKA ARL5B GPR25 C12orf42 HDGF MTAP SH3RF1 HYI PACSIN3 PDE8B

Column: 13098_2024_1555_MOESM13_ESM.xlsx-Sheet1-symbol
Genes (1207): KDM4A BRD7 NDUFAF7 TMEM116 PPP1R14B IL2RB RAPSN GPX6 WDR47 QPCT UNK VSIG2 GRIN2A PKN3 RRAS TEF TBKBP1 SNX19 DPYD GFOD2 CD247 RBM34 MAMSTR ENKD1 SERF2 ZC3H7B OR2W1 MYBPC3 CHMP1A CCR8 LMNTD2 SH3RF1 RAB27B ESRP2 STAT6 MEF2C SPPL2C LPP TCF4 SIDT2 QRICH1 RFTN2 SNX29 SZT2 H2BC3 DRG2 GCA LRRTM4 VWC2L TKT H2AC8 CD274 CLU TCHP FOXE1 C15orf61 CCR6 DGKI ZC3H14 PLCB3 MSL2 MYL2 ARID4B PRCC SLC39A8 CHRNA3 H3C8 MAPT AP4B1 CTCF DLX1 PMM1 TCTN1 CEP128 RILPL2 MUSTN1 ELMO3 OGFOD2 NCKIPSD MED7 TCTA BAP1 NCK1 GIGYF2 COL9A1 SORCS3 FAM222A CD6 CDK10 LRRC36 ATPAF2 BAZ2B HSPH1 ZER1 SREBF1 MAD1L1 DHX58 ACVR1B H3-3B MAPDA RAD51B H2AC13 HORMAD2 TBXAS1 ICOS FKBP2 H3C6 ZNF281 HSPE1 GLYCTK MAS1L ARL6IP4 NRN1L CD302 NFATC3 SF3B1 KIAA0825 HARBI1 CSDC2 ZNF408 ARNT NDUFAF3 CHD7 TMEM60 SMPD3 ZSCAN16 OR2B3 SNAP91 PRMT1 MDK SPATS2L MPHOSPH9 DGKA RTKN2 CACNA1I MTRFR SPI1 PTPN22 DNAJC28 CUX2 MMEL1 C3orf49 AGBL4 GALNT10 GLT8D1 PRXL2B KANSL1 MPL ZNF391 NUCB2 TRPM6 GARIN3 SULT1A1 ST3GAL3 INPP5B TMEM71 DONSON DAG1 TMEM50B SLCO4C1 SLC9B2 FAHD2B FOXO1 ITIH1 RAD9B PFKFB3 OR2J1 DALRD3 NUTF2 IHO1 TRAIP GPX5 PAFAH1B2 GMIP H2AC6 CEP57L1 CRB1 YPEL3 SUFU HYI SDCCAG8 STON1 CAVIN1 USP4 PPIP5K1 FNBP4 SLC12A4 INAVA SCGN MFAP1 DNAAF11 PHRF1 DDHD2 OLFML3 CYP2D6 TLCD3B H2BC17 RSBN1L H1-4 NCBP1 PPARG CPEB1 C1orf210 AMT SHANK3 ALDOA ZDHHC5 CTLA4 IL2 PCDHAC2 SNX8 SLC7A6 ESYT1 ATP6V0D1 HECTD4 SPRY2 COA8 SLC17A3 DAGLA TMEM266 ACAD10 CACNA1C TFAP2B LRP1 IRF7 RBM6 ARHGAP31 MAPKAPK5 IFNA2 E2F4 MYH15 C3orf62 PCDHAC1 APH1A ISL2 MEI1 H3C3 TRAFD1 HSBP1L1 MYRF PSMD6 CAMKV PFKFB4 CHADL NSUN6 LRRFIP2 KLF6 CLP1 BTN3A3 RGL2 NKAPL TIMMDC1 THOC5 GIT2 MFAP4 GOLGA4 ZNF184 ZSCAN29 ENDOG RPS26 NKX2-2 FUT2 PLCB2 TWF2 TRMO CD3D MAN2A1 ZSCAN9 DENND1B METTL15 NAGA FOXP2 DRD2 ALDH2 RPRD2 PSMA4 APOBR HMGN4 ITGB4 MAGI3 SNX20 NDUFA13 FANCA KCNH7 NUTM1 TMX2 RNF214 SULT6B1 CD3G RASSF1 BRAP STON1-GTF2A1L NAT8 SERINC4 GIGYF1 SULT1A2 KCNB1 SPATA2L CDHR4 DDX59 GART ACVRL1 CIART IFT81 FAM89B KLF7 UQCRC1 NEK6 ERP29 APOC3 TTC12 CTSK TAMALIN PHLDB1 TMEM131 RAVER1 BANK1 STT3B PPP1R13B NDUFS5 SBNO1 PPP2R3A NT5DC2 ZSCAN12 TUSC2 POU2F1 PCDHA3 PCSK7 CRYZL1 PRSS16 NXPH4 H2AC15 ARCN1 UNC13D SLC17A2 MYL6 KCNG2 MIGA1 H3C1 CLTA H3C11 BAG5 PCDHA6 TMEM106B CD226 GPN3 LPAR2 BHLHE40 R3HDM2 SLC66A1 NTN5 RHOA KLRB1 HSD11B2 BAD ZNF536 GLS CKB LRFN5 OR2B2 BOLL TNFSF11 XPO1 CCDC63 AGO2 H2BC11 PBRM1 HYPK PCDHA10 PFDN6 CNNM2 TRANK1 C1QTNF6 H4C8 NAB1 STAT5B TP53BP1 PRKG1 PACSIN1 ZSCAN2 BAK1 BDNF TSHR SMARCC2 IMPDH2 TYR FAM178B HDGF CDH8 DESI1 ITPR3 CRIP3 TRMT61A RASGRP1 POLR3H YRDC SUGP1 MRPS21 TBC1D5 ZNF311 PROX2 TICAM1 UBASH3A ACTR1B EPN2 MTCH2 H4C9 PACSIN3 UCN2 ADAMTSL3 STAG1 NOD2 LSAMP ZNF491 MRPS30 H2BC5 PSKH1 PAX5 ARMS2 PRKD1 ANXA9 ABT1 IZUMO1 ZSCAN31 C1orf122 OR12D3 AKR7A2 TCF7 GPR137 IGSF6 CARMIL2 IP6K3 CILP2 CTTNBP2 CDK2AP1 TMEM89 GDPD3 SELENOH SLC22A7 NAA25 RASIP1 ITK GNL3 FYN H4C7 SKOR1 ZNF592 DDX6 NDUFA6 CX3CR1 H4C4 F2 TBX21 H4C12 SLC45A1 MTAP CARMIL1 DNAH1 HCN1 ERBB4 ZMYND10 H1-3 PCDHA9 CENPM BCL2L12 SGIP1 XRN2 TG TPPP3 H3C7 NSD3 YPEL4 BLTP1 SCAPER ATP6V0B STAT5A PAK6 PTPN11 UBA7 GCG RBM26 MLN EPM2AIP1 ANKRD11 INO80E BTN2A1 OLFM4 PTPRT BRINP2 JAK1 MACIR TSTD2 SLC26A6 P4HTM SND1 IRF4 TSNAXIP1 PRUNE1 SUOX USP34 FXR1 GMPPB MYB CYLD RPS6KA4 RPL41 ELAVL4 OR2B6 CACNA2D2 PCCB PREX1 ZNF322 KCNK4 ZCCHC7 H2BC9 FHIT PBX4 STAT4 METTL25B OTOA CDC20 DLST DYNLT5 SET HSPA9 DDB2 CDHR5 ABCB9 TRIM14 CYRIB DGKZ ATXN2 MARK3 FGF21 MSH6 H2AC1 PTGIS FAM216A LETM2 H2BC15 MSANTD2 CSTPP1 AHI1 MANEAL MMRN1 ARHGAP44 NTRK1 SNTG2 ZNF318 PITPNM2 SH2D2A CAPZB TRIM8 TAC3 CYP17A1 CA14 TAGLN STAT3 EPO B3GLCT NOX4 OR5V1 NEK4 SLC9A5 TMOD1 SPATA33 PDE8B H2BC12 YTHDF2 UBAP2L ATP2A2 UQCR10 MACF1 VPS45 KMT2A CPT1C CCDC134 TRAT1 ZSWIM6 NANS ARL3 H1-5 PMEL AMBRA1 NISCH CENPT ARID5B NT5C2 VPS37A STIMATE-MUSTN1 SYT16 BCL11B NF2 EFHD1 FEM1A IP6K1 CELF1 TTBK1 PA2G4 CEBPZOS TRNAU1AP ALPK3 PTPN12 ZNRD2 HAX1 TMEM39A DZIP3 KIF14 PLEKHO1 SLC6A9 ISG20L2 RPS13 RASSF7 CDK2 POU5F2 FAM180B YJEFN3 TANK ARMC12 H2BC14 PPP1CC L3MBTL2 NDUFS3 ZNF276 TNFRSF13C CREB3L1 RIPOR1 ZNF804A H2AC16 DOC2A DLX2 CELSR3 SLC1A2 KCNJ13 MLH1 FIMP1 PTPRF ECM1 GPR18 DRC3 IQCH DPEP2 VEGFB DDX28 KCTD19 H2AC4 CRHR1 EP300 CAMSAP2 C1orf54 PLEKHA7 EXOC3L1 INKA1 PIK3C2A VGLL3 ZNF365 B9D1 SLC17A1 FCF1 ADM5 ATG13 KYAT1 NCOA5 FURIN NGEF H4C5 ANKRD13A SRPK2 OPRD1 NKX2-3 H2AC11 SCML4 ANP32B PHF1 RSBN1 MAP2K5 CTSS TBC1D15 DPEP1 HIPK2 NUPR1 ANKK1 BLTP3A CHRNA5 ILRUN COL7A1 GPR25 FOXP1 TSNARE1 PRMT7 CACNB2 SEMA3G ALAS1 SLC15A3 KPNB1 PUF60 SREBF2 CD69 DUSP6 MOB4 REEP2 CISD2 RFT1 TULP1 CD40 CLEC2D SMDT1 PRPF3 NAB2 SH2B3 THADA PSMB7 SLC25A38 SF3A3 EPHX2 PCDHA12 INSRR PLA2G15 NUDT1 LSM1 TYW5 KCTD13 EHBP1L1 HIPK1 ITIH3 PHF20L1 TARS2 TMEM258 TRPV4 ALMS1 PHF7 ZMAT5 EML5 C12orf76 H4C13 IPO13 BACH2 C16orf86 ELOVL7 H2BC13 ETFA AS3MT UBE4A FRMD5 CEP43 ZEB2 CIP2A ZFYVE21 RPL6 ARL5B UBE2D3 EPPK1 RAC2 RPS17 SPEF2 PLCL1 SLC66A2 AP3B2 RAB20 ACO2 FDX2 HAVCR2 SATB2 MSRA DOK6 CCDC88B ELL3 ADCY7 RPS6KL1 TLR9 ARMC2 STRC PLCL2 ANKRD44 CUTA PRRG2 PPP4C CD80 H2BC1 WDR82 PTPMT1 NUP160 H1-2 CCDC39 PPM1M METTL9 FTCDNL1 MATCAP1 OSBPL3 RAB5B TUBGCP4 PARD6A SLC12A5 PDE4C SMIM15 H2AC17 TAPBP ZGLP1 SPOUT1 MANBA INHBC CD28 ESAM XRCC6 STAB1 XPA DCC SLC39A13 MARS2 SLC25A20 JUND PLPP5 KLF12 IGSF9B CIMIP7 UQCC2 FANCL AMIGO3 PDIA3 SHISA8 LTBP3 GHDC SCT ESRRA H1-6 NPEPPS IFNGR2 EDC4 TRIM38 PRKAR2A HSPB9 SCAF1 PSMC3 CALN1 DCLRE1B GATAD2A PCDHA1 BAG4 WBP2NL WBP1L FAP H4C6 COL19A1 HIRIP3 KBTBD4 ERCC8 PCLO GALK1 NEGR1 IQCN IFIH1 NFATC1 OPCML ZDHHC12 GLI1 DPH2 MYO1A EGR1 CEBPZ RPH3A WDR76 TAF11 PRKCD VAV3 ARPC3 PHETA1 SPCS1 AGRP GNAI2 SPIRE2 SEMA3F ETF1 SNRPC ABHD17C KMT2E WNT3 HYAL2 H4C11 CABP7 VPS9D1 SLC32A1 NR3C1 PSMB10 TOB2 STIMATE STAR NCAN WDR73 NRBP2 TRIM27 FES ZDHHC1 C12orf42 ITGB3 PLEKHA1 LEMD2 NRDC PRR12 TPO COXFA4L2 LRRN3 ASPHD1 CLCN3 RBM17 LRRC4 STAC3 ZNF440 IL7R NSF TIE1 ST13 LRP4 AKT3 TRMT112 CCDC71 H3C12 GPR183 THAP11 FHL3 GSDME CNOT7 TSSK6 BORCS7 GMEB1 SESN1 TGFB2 TLR3 FEN1 ELOVL1 ATXN7 SKP1 KIFC1 SNU13 ARHGAP1 PTPN2 HSPD1 UQCC5 AGBL2 EGR2 SANBR PLGRKT TAOK2 PHF5A LRRC8A SLC9B1 SCAND3 SYNGAP1 FADS1 SPG7 H4C1 RAB2A ARHGAP27 PCDHA4 SLC17A4 ACAP1 NPRL2 MAN2A2 LPCAT4 COQ10B SCYL1 DCP1A TTC34 BTN2A2 H2AC7 HFE TMEM161B THOC7 RGS6 XRCC3 SEC11A CUL3 GPM6A ACD ZNF823 ASCC2 ZZZ3 ZKSCAN4 KAT2A TMEM115 MED8 CHRNB4 ZSCAN23 BCL2L15 H4C3 ARTN RNF41 PHTF1 MAPK7 SGF29 STH EFCAB13 RETNLB PCDHA2 MMP16 ANAPC7 INSR CCDC24 CTRL ATP5MG ZKSCAN3 POGLUT1 EXT1 NKX2-4 NDFIP2 FGD2 SLC35G2 HSPE1-MOB4 SNORC CLN3 SLC28A1 CSMD1 CHRM4 ARFGAP2 TCF20 PLEKHG4 SLC7A6OS KLC1 ADAD1 ZC3H10 GOLPH3L PRKD3 LY6H PHTF2 YLPM1 RERE RANBP10 BTBD18 RPS6KA2 SLCO6A1 H2AC12 PCDHA13 IMMP2L SLC68A1 NEMP1 RANGAP1 IREB2 KLHDC8B TBC1D13 CNTN4 NICN1 STAT1 GRM3 NIPSNAP1 PHETA2 PCDHA7 RAI1 NDUFAF2 CACNA1S TOMM20 AUH ZNF652 ANKS1A RNF123 KDM4B MAU2 HBS1L FBXO11 LY75 TNFRSF14 BEND3 CELF4 ZNF165 H3C2 DKK1 LCAT CKAP5 IL2RA ETV6 MAPK3 TBX6 FADS2 COP1 PPP1R16B B4GALT2 FUT1 MTMR3 GPS2 NEURL4 SIK3 OR2J3 GLB1L2 TM6SF2 H2AC14 ASTN2 APOA1 ZKSCAN8 TMEM219 SON NRGN FHOD1 ABCC10 H4C2 USP19 PLEKHM1 TOM1L2 TIMP4 NEK1 PCDHA5 SFMBT1 GID4 INHBE PDE10A HEMGN HYKK RAB5C PLIN3 RNASET2 PTK2 MYO15A LY75-CD302 CYB561D2 CD44 MAP1A MRM2 CACNA1D TNFRSF11B HAPLN4 MTF1 CAPSL FOXK1 ARIH2 HTRA1 IKZF4 AP1M1 IL21 GRM5 POP7 UBAC2 NMB GGPS1 LAMB2 PPP1R21 RAVER2 FKBP5 ZDHHC2 MED19 KMT5A AKIRIN1 FOXN2 ANP32E ACTR1A WDR6 PIK3R5 HORMAD1 GABBR1 ITSN1 CXXC5 SFXN2 PGBD1 H3C4 H3C10 POM121L2 MRPL24 METAP1D MINDY1 IP6K2 ERBB3 TBCE CTNND1 C1QTNF4 AKAP6 GLTP DPEP3 IL27 CORO2A ELMO1 ZBTB9 NOSIP ITIH4 DUS2 CTNNA1 NABP2 DNAJC19 PPTC7 TMEM208 SHMT2 BTN1A1 MTMR7 ARB2A TGM7 H1-1 PCDHA11 AREL1 PCDHA8 LCMT2 ACTR5 GNB2 B3GAT1 KIF21B HVCN1 DEMA1 VRK2 GNAT1 C2orf69 BSN IRF3 BTN3A1 BTN3A2 ANKRD63 FMNL1 FGFR1 PRAG1 COLEC10 PRDX5 SSTR3 SPATA13 VPS29

Column: 13098_2024_1555_MOESM16_ESM.xlsx-Sheet1-GENE
Genes (1787): TBX6 CCNE1 PFN1 PCDH17 FOSL1 PPP1R14B IL20RB RAD54L2 CGGBP1 HIVEP2 TNIK AP3B1 APEH SMIM22 TWF2 KRTAP9-8 TGM7 ANKRD31 RIMS4 PDXDC1 RPAIN IKZF4 ASCC3 HOXA6 PYGB UQCC2 AXIN1 ULK4 SETD5 BAK1 TEAD3 JAZF1 PTPRN RUSF1 PIK3C3 ZSCAN29 GPBP1L1 RAD52 CSNK1G2 NTM CDK2 VAX1 SETD1A DNAJB4 CSH2 PGPEP1 UBQLN4 GNGT1 TMEM54 SF3B1 CDH7 GRAMD2A CWH43 RHBDD1 NLGN1 GSK3B DSCAM LEPR TRMT61B TTC34 SPEG HLTF NR3C1 AKAP6 EIF3L MRGPRD ACSS1 FLT3 JMJD7 SNAPC5 HYAL3 PPFIA3 VPS33A USP38 SLX4 ZNF14 JADE2 RAB27B BNIPL USP37 NCAN CADPS FBXL18 HOXB1 FEZ2 RNF122 RESP18 VEGFB SYMPK PEF1 KNOP1 SDHB ITCH PLA2G4B FAM219B TMUB2 ADGRB3 HS6ST3 ZNF322 CRIM1 RAPH1 ZNF789 NRXN2 PSMC3 TRIM65 IQCH UBAP2 IGHMBP2 WRN KBTBD4 EHBP1 MAST2 RANGAP1 TCEA2 ONECUT1 ZBTB35 BCKDK NADK CCDC88B N4BP2L1 KDM1A CHID1 DPY19L1 ZNF768 TNKS ARHGEF2 MICALL1 NCKAP5L HOXA3 PRKAG1 ARPC1A KRTAP4-5 NTAN1 IFRD2 GMPPB MPI PHTF2 COL4A4 MAP2K5 EVI5 PSMB7 COQ10B SLC68A1 NQO1 RELN LRP1B PGAP6 TCP11 PARD3B CKMT1B LIN7C A3GALT2 FUS GOLGA3 AADAT GLYCTK CCND3 NTHL1 HYPK CBX5 PCSK1 LYSMD2 RNF25 PTPN7 SCN1A CRIPT TMEM196 TMOD3 DUSP6 SND1 MFAP2 PNPO ENTPD6 OTUD7A PARD3 MUS81 PRMT6 CRACR2B ANKS6 DGKI RFT1 C1orf56 UBR2 MASP2 GDF15 GADD45G POU6F2 SYNDIG1 PPP3CA CYP1A2 ZC3HAV1 HOOK2 AMIGO1 FBXL19 TRIM8 FBXO36 CCDC47 MAP2K3 ARPC3 PCSK2 RGL2 CST7 AGBL4 DNAJC19 MDK API5 TMEFF2 PLD5 ADORA2B BRAP DPYD CREB3L1 DPYSL5 ATP1A3 KNTC1 MFHAS1 SLC35D4 PPP2R3C LAMA2 TRMT61A ZSWIM7 ANTXR2 EXOG CKMT1A CEND1 C1QBP TUT7 NAA80 ARFGAP2 CTNNB1 CCDC171 RHOQ CLDN23 PCED1B SGCB HCAR2 ELP4 TM6SF2 RCVRN CAST ZNF689 ERLEC1 DDN MYH15 ZFYVE21 SLIT3 HCAR1 NEK6 TP53INP2 R3HCC1L TTI2 MEF2D CTBP2 BORCS7 TBC1D10B SLC25A22 ADPGK SLC6A4 ESRP1 DDB2 SLC17A1 ADCY3 NFU1 FCSK NARS2 GMIP DYNLRB1 ADGRG6 TNRC6A RAPSN HSD3B7 CENPE ZNRD2 BCL11B SOX6 RSRC2 MIGA1 KCNJ11 CHFR GAB2 CACYBP TIPIN LYRM2 SENP2 TOMM40 RPS26 GPR52 RPGRIP1L BTAF1 PBX4 HVCN1 TAS1R1 HNRNPA1 ZNFX1 HOXA13 BLK TMEM126A TNFRSF14 ADCY6 DNASE2 ACAP2 BTBD7 MOB4 MARS2 INPP4B NBR1 SYPL2 FUT8 PRUNE1 ALKBH3 TMEM18 SLC11A1 PMVK TAFA2 SEZ6L2 DNAJC27 APOBEC2 SLF2 PDE1C CPNE3 NKAIN2 ARHGEF26 PSMA6 BUD31 ADGRB2 ZNF747 KLHL32 LRP4 FTSJ3 GLYR1 GRM4 ZNF654 UNCX JUND ADGRA1 RAC1 ANKRD29 DZIP3 STX1B KHDC1L H1-0 PPP1R13B RSU1 LEPROT HCRTR1 SLC39A8 CSE1L ZBTB7A GNAI3 CHAF1A DGLUCY H1-3 VIT C11orf96 SH3GL1 GABRB3 KDM3A SNX11 GLT8D1 ERBB4 PRKD1 AGAP1 SENP8 H2AC6 RALYL UBXN6 GNAT2 NUP160 GMPPA L1TD1 NLRX1 EFCAB5 NBEAL1 PTBP2 PIGU SFMBT1 CYBRD1 KHDC4 NFIL3 PCYT1A WARS2 ESRRA ERAP1 PRORP MAN1A1 LYZL4 KCNH2 CFL1 CCSER1 UBTF WWP2 ATP6V1E2 LONRF2 GATA4 ATG13 ZNF165 CAMKMT TCTN1 MYT1L NIM1K TNC MAP4 CCDC62 TTC19 ADCY9 DCAF7 KDM3B BCS1L SEPTIN12 LKAAEAR1 RAB29 NAA25 FRMD5 DNM1 MACROD1 KRT31 GLP2R SMIM29 CNOT9 EIF5A2 LRRC55 SGSM3 ACO2 ZBTB37 YARS1 FAIM2 CORO1A DNAJC1 GPR61 DEFB135 APC EPB41L4B RRN3 MANBA KLF7 KRT37 RFTN2 TMEM59L SLC41A1 ISL1 PRIMA1 VGF RIT1 CDHR4 LEO1 APOC1 PDZRN4 VPS11 ADK KRT33A IGF1R FOXP2 CSRNP3 TRIM35 CDH15 ARHGAP1 H2BC1 WDR76 BAIAP2 PSMD9 STK35 MRAS GP1BA LRRC1 NSUN3 ASXL3 FGL2 HOXB3 KCTD13 PSMC6 KDM4C GALK1 PHF7 NHSL3 RNF19B FKBP2 ARHGAP15 GALNT16 ZNF536 KRTAP9-2 MRPL21 ANKLE2 STK24 PRPH2 ABCG2 RALY GPC1 ARFGEF1 PCDH9 CALB2 LTO1 FTCDNL1 LRRC53 GLS2 NPAS1 FDFT1 SERPINC1 BEND6 FRS3 PPP2R5C RAD54B PLCH2 MYL11 NOS3 SPDYA DPYSL4 HPCA RSRC1 NPY ERBB3 MLIP DEDD2 RPP25 C12orf42 KCNQ5 CPLX3 SALL3 MTIF3 HYDIN TAF11 KRTAP9-3 S100PBP RBM6 UBN1 CD19 REEP2 COPZ2 CALCOCO2 KPNA2 ATXN7L3 CKAP5 C6orf62 HP AMIGO3 MRTFA PEPD DNAJB2 PRDX5 TANGO2 CNTN4 IP6K1 RPL22L1 ANKZF1 KCTD8 FKBP5 PPP2R3A PDILT ANKRD26 FBXL17 NUDT3 SRR SP1 KCNB2 PSMD2 CASZ1 OTUD4 POU6F1 LAT AK8 GPC6 STIP1 RASA1 SP4 SULT1A1 CACNA1C MAPKAPK3 TAGLN PIGF DUSP13B INCA1 GRIN3A RAP2A NEGR1 RMDN1 BCL2 SLC27A4 MAST4 TMEM60 FIMP1 FAM117B ARFGEF2 RPLP2 SETBP1 ZNF646 KLHL26 SEC16B MIP CAMKV ARPC1B PRMT7 SF3B2 C17orf107 AP1S1 ITGAM SLC22A3 ZNF664 YJEFN3 ABHD17C JAKMIP3 SPACA9 LCMT2 BACE2 ZNF280D DDX23 CCDC17 KRTAP17-1 NFE2L1 SAMD8 SKAP1 PSMA5 DDX19B COA8 PTPRD CD33 SBK1 GPR139 TEX264 SLC2A2 CCDC68 PRSS55 AFF3 CHP2 C1orf146 RPL4 IL12RB1 ANKS1A BCL7C GRP REXO1 PSME4 ARHGEF28 CENPM KLF3 RNF167 TUFM ZNF512 POC5 HMBS NR1H3 CLDN11 TENM2 SNRPD2 NPBWR2 SCGN SNTG1 HFE CEP192 BAD PHACTR1 METAP1D UBE2Z PDIA3 COL16A1 ELAVL4 BUB3 ATP2A1 GSDMA ARHGEF7 UNC13D ZSCAN31 FIGN INVS XKR6 EBF1 SLC22A12 SLC25A37 KLHL24 CD79B POLR1F ZNF394 PHF3 RGS17 INO80E IFT81 GLMN POFUT3 TMEM219 NFIB NUP88 TSKU CISH PA2G4 SOX5 ASIC4 MTOR NCK1 MAK16 BRK1 VIRMA ZWILCH PLA2G6 PRSS8 GPR137 GALNT10 SCRN2 KCTD15 MARK4 PSMC5 HIGD2B EIF4G1 PNPLA2 GRM2 RARB WWP1 PTP4A1 POU2F2 CADPS2 ENO3 MAP3K3 TSPO2 FAM177A1 SUOX SLC7A6OS BCDIN3D DMRTA2 RRAGD HMGCR HSPE1-MOB4 NT5C2 KRTAP9-6 MARK3 CD2BP2 TMEM151A ATP13A1 MLLT10 TYRO3 BTN2A2 WAPL FREM1 FANCE DIAPH3 ELL3 ARL13B TUBGCP4 THAP3 RABEP1 AP2A2 SFXN2 PRSS53 RPH3A RNF103 WBP1L DLG2 AMBRA1 GCNT4 RAD9B ZNF526 SNX19 OR4S1 ZDHHC21 ALDH2 TP53BP1 NFAT5 KCND3 PPIP5K1 SPATA19 DCAF12 H1-6 STRC KIT LTBP3 SMARCAD1 NRXN3 MDGA2 GTF2H1 PRKN APOE STON1-GTF2A1L SREBF2 LINGO2 HARBI1 AMN STAG1 PKM ITIH1 TMOD2 HBEGF RNF123 RORA USP35 CYB561D1 CAND2 VGLL4 BMPR1B CDH13 FASN PDZK1IP1 OR4C12 POC1B-GALNT4 CNTNAP2 CSMD2 SYT14 DOCK3 LGR4 MLN GIPC2 CPSF6 C3orf18 TMEM160 ADARB1 YWHAZ MYBPHL TRPM3 FAM180B HTR3D SLC7A6 OPRL1 EPB41L1 EPHB2 PTK2B ATP2A2 EFR3B SYT4 CIP2A GTF3A SCYL1 RPTOR MAP1LC3A CHST10 AGMAT LDHAL6B ALDOA JMJD7-PLA2G4B AMIGO2 PCDH7 GALNT4 RASSF1 SPNS1 PCCB PRR13 MTMR9 NCOA1 ZNF101 YWHAB ORAI3 POLR2F NRAS TRIM66 CLVS1 ACAD10 EPHA3 PINX1 ROBO2 RXFP4 INKA2 MCTP1 ARL14EP BCL7A LDB2 CPSF4 CHDH RPL41 DYNC1I2 CACNB3 HOXA1 FAF1 NSRP1 GPR149 GRIA1 SCG3 MMAB LGSN LMTK1 PLCL1 DUSP26 IL34 PAPPA DCAF4 HAS3 ANKRD54 AK5 ZKSCAN5 CNGB3 EXOSC10 CISD2 CABCOCO1 REEP3 ZSCAN9 HOXA7 ACVR2B BLTP3A SOX7 TMEM69 ZNF764 LOXL1 NUP210 CCDC61 ZNF839 PRXL2B CSK DDX20 ROBO1 CBL SRGAP3 NCOA6 DHX30 TUSC3 ZBTB7C FHIT ZNF668 ITGAX ZFHX3 GATAD2A AUTS2 DENND1A CDC42SE1 STK36 URM1 CDKAL1 RIOK3 CADM2 PEAK1 AMT UNC79 NPC1 PIK3R3 PRSS36 UPK3B GH2 DNAH10 COX8C HAPLN4 SGCZ VPS35L KSR2 EIF2S2 HNF4G PREPL IGSF9B ZSWIM6 NEO1 KRT36 PDE4C IFT38 SLC10A7 KIF1C ZZZ3 SLC17A4 SHC3 PKHD1 HIRIP3 CALN1 DIABLO POU2F1 IPO9 TRPT1 CRTAC1 FIBP CDIPT MSRA PDE4B TRIM38 DIDO1 RTBDN RNF103-CHMP3 CERT1 DDX42 TGFBRAP1 MON1A IL27 BDNF TSPAN4 HEMK1 TAL1 SSR2 APOBR PRSS3 TREM2 QPCTL ST3GAL2 CHMP3 FGF19 HSPD1 NUCKS1 LINGO1 ATP13A2 PHC2 WBP2 H2BC11 KCNJ12 NOS1 ZNF655 CACNB2 SLC38A9 BRWD1 KRTAP4-6 ATP5MF-PTCD1 COQ4 SKOR2 BMP8A GFI1 RAB1B MFAP1 SH3YL1 FAM114A2 IQCK MBD2 ARHGAP28 POR UBA7 KLHL29 CSDE1 ACBD5 MC4R SLC16A3 VEGFA CHRNE GLB1L BID FAM131A CYP27A1 N4BP2L2 PURG BPTF ILRUN ASIC2 DST TCTA TRUB2 RND1 MTCH2 MLXIP MED20 MAPK6 LRMDA WDR20 KRT38 RAB5B RERE HIP1 GRIN2A ANGPTL7 VEPH1 OLFM4 RTN4RL1 NECTIN2 STAB1 F2 ANKDD1B ACP2 ZFPM2 H2BC5 BTN3A2 PPTC7 SPAG7 RTN4 STX4 RCAN2 STK16 IGLON5 LMO7 MAP6D1 ATXN2L BTRC HOXA5 VPS16 ABCE1 MAD1L1 CRB1 RBFOX1 AARS1 PREX1 RGS19 C19orf73 KCNIP4 KAT8 PAX6 SIDT2 RP1L1 CCNH THSD7B ACMSD ZFP64 ROGDI MPPED2 FKBP1C GPRC5B CRTC1 L3MBTL2 SLC35G5 NCAM1 SLC17A3 DERL2 SLC9B2 TRAP1 L3MBTL3 BNC2 COMMD10 NREP BBS4 BTBD2 TTLL4 STIMATE-MUSTN1 TRAFD1 CNNM2 PI4K2B GATD1 DEFB134 DGKZ UBE2R2 H2AC1 STYXL1 TNRC6B MAU2 PFDN6 CDC25C SRP19 TRAF3 P2RX4 PROS1 SORT1 TMED2 LEMD2 ISCA1 ATP5MF COX5A RPS10-NUDT3 MPV17L2 ATP8B3 FARP1 UNC5C HHLA2 EPHB1 H4C8 VIL1 PDS5B LRRC25 ZBED8L FOXA3 MST1R TRPS1 REEP5 DNAJC4 ABCG4 LMOD1 UMOD RPS6KA5 UBE2D3 LHCGR C3orf38 EML2 TRMT2A PACS1 DGKG GIP XXYLT1 CTDSP1 LMX1B KRTAP29-1 PCGF5 AKT3 CXXC5 DCAF1 ACP1 VSX1 LRRC43 MRPL28 RPL5 AP3M1 STK32C CYP1A1 FAM167A CALML6 HPS5 NASP GSAP PTGFR ATXN7L2 ABHD12 PBXIP1 TRMT112 SNRPC SUPT3H MTSS2 FPGT-TNNI3K MANF SKOR1 BAG5 ARG1 C8orf74 MALRD1 PDIA2 PDAP1 KLF16 CHRNA2 CLN3 YEATS4 CELA2B NPC1L1 DHX36 CTNNA2 ERI1 KRTAP16-1 ABHD17A TMEM184B CPEB4 CTF1 EFNA5 SMARCC1 ZDBF2 PPARD DIS3L PPCDC CBX4 KLHL27 STIMATE ZBTB7B GID8 MED27 GNB1 MMP16 MFAP3 DHFR2 HTR1D RHOA NAV1 FNBP4 FOXO3 EDNRB TBX15 EIF2B5 ANKRD13B TEX29 TYW5 DNMT3A AS3MT DHX33 ITIH4 ZC3H10 GSK3A TAFA5 ADAM10 MTA3 MACROD2 HIVEP3 ITIH3 GLTP SKIDA1 NUDT21 MARCHF5 PTCD1 HCRTR2 WNK1 DDX19A ZBTB48 PKP4 PTPN11 MADD PACRG GGT7 PPP6R3 PHF13 ETF1 MUSTN1 HYOU1 NEIL2 YPEL3 MAP1A CCDC85B RMC1 UNC5CL ABT1 GIPR UGGT2 DCUN1D4 RHEBL1 ANKS1B KCNH6 ZC3H4 CAMTA1 DOC2A NR1I2 NEK4 TNNI3K PAM BSN ZDHHC8 NDUFS3 SMPD3 PYCARD RNF168 HEY2 RABEP2 NDUFA13 AVL9 EXT1 GBE1 SNF8 PBRM1 LMBR1L SCAMP2 IGF2BP1 YME1L1 DMXL2 GRIK5 TLR9 ABI2 MASTL LCTL LSAMP PANK4 PDE4D PLCB4 ZCCHC8 NOX4 SHISA4 MRPS14 SLC25A12 SSH2 SLC4A10 SEPSECS ICA1L OGFOD1 DHODH CSPG5 UBASH3B OPRM1 GRM3 GPN3 ZNF366 TRAIP MAP2K1 MYBPC3 UNK ATP5MC1 POC1B KLF1 CCNT2 CCDC57 ZKSCAN4 TLR10 CFAP65 SLA2 NSFL1C RANBP17 PAX5 NUDT22 SPRY4 SOCS5 NPW ECE2 BBS2 KRTAP9-9 CCDC92 DNAJC16 DNAJC11 KIF3B MPND PRRC2C PTPRN2 AKR1A1 TOX3 TTLL6 PRKG1 TMEM163 PTPRA RPL10A SWI5 ITGAL ANAPC4 TUBA1C MAST1 THUMPD3 MYO9A WDPCP GIT1 ARHGAP19 HMGB4 HRC DNALI1 CADM1 CMIP ZCCHC4 TEX10 WDR82 MACF1 OPCML TH GABPB2 SLC35F6 ZMIZ2 GDPD3 CORO6 GRID1 MSL2 ANAPC10 TEX46 YTHDC2 LRP5 GINS1 DCST2 SHTN1 EEF1A2 PAX2 CROCC MAP2K2 H1-4 PMFBP1 EEF2 CEP120 NRN1 AGBL2 CHADL RPAP2 TSNARE1 DAB1 DIAPH1 RBMS2 STYX ARL8A SPCS1 ATG9A ENO4 SCN2A HAPSTR1 NFATC2IP DIPK1A MAP4K4 PIK3R2 CSMD1 DEFB136 FSBP CKB BEND5 TRIP12 FXR1 MYO1E NRBF2 PPRC1 GYG1 BTN2A1 ERC2 CACNA1D RASGRF1 BANK1 OR4C13 TACO1 CCDC34 SLC39A13 CCK FAM53C BBX STX19 PABPC4 ANKRD28 FAM216A NUDCD3 CTSW NEUROD1 XRCC3 GRB14 NKAPL TFAP2B TTC12 TXNL4B PCED1A KCNMA1 CLIP1 TAOK2 POLK VPS29 IP6K3 RBM5 C2orf69 HOXA9 PLCD4 CAMKK2 SMIM21 RPS10 HCN4 ADCY5 PCSK7 KLC1 AMHR2 TRIOBP WRNIP1 SLC17A2 SPHKAP GALC MAPDA NTRK2 PYDC1 NCR3LG1 NT5DC2 MCPH1 CDH22 CACNA2D2 WDR12 SREK1IP1 SH3RF3 TSSK6 ASB16 MAIP1 ITPR3 H1-2 CENPO GCAT PPM1M SULT1A2 HMGN1 HYAL1 RASA2 BCL2L13 CYP20A1 SLC9B1 H2BC4 RBBP6 SPRYD4 SLC25A26 PLAGL2 EFEMP2 PARL PPL ABCB6 CRB2 ULK3 SH2B3 KLHL21 SLC3A1 CCDC188 TULP1 CBX1 NRXN1 ASPHD1 ARVCF HOXB6 MVP FBXO21 DNER LRRC66 UBXN7 HOXB7 IQSEC1 OPN5 STK33 ERP44 SLTM SUGP1 HSD17B12 ACYP2 MAML3 FERMT3 MAZ SH2B1 RBMS1 SLC4A1 PTRHD1 ACOT13 MST1 YEATS2 ZCCHC7 MRPL38 ADSL VKORC1 HIVEP1 PRPH POMC HPR SEMA7A ZNF507 SMCO4 AMPD2 C1QTNF4 GRID2IP CCND1 MGA LACTBL1 SIGLECL1 SSBP3 FIBCD1 TMEM161B SAE1 ARPP21 PPP1R3A PPIP5K2 MLLT11 SLC14A2 GNAT1 SLC7A13 TRIM47 LIMD2 PCBP2 KMT2D HEG1 SLC35G2 TARDBP PKD1 RIPOR2 SYT13 NHERF2 COBLL1 NUPR1 SPATA18 PPARG KCNK4 MED24 DAGLB TRIM72 NINL CALCR ZNF605 PRR15L ARL4D BTD HTR1F DPF3 RAB3A DAG1 MDFIC LIN7B B3GNT4 NTNG1 CWC27 ZNF12 PMEL POLR2L SCAMP4 RANBP1 KRTAP4-8 BRINP3 RETNLB CREBZF LUZP1 PSMG1 FRAT2 NKX2-2 NCOR1 SGF29 TSR1 ZBTB20 UQCC5 SCAMP1 IL31 RILPL1 ZBTB10 CARF TLE1 KCNN3 EBF2 SHISAL2B MCC TLX3 PACSIN1 DNASE1 FTO SPI1 MAGI2 SUFU CYP17A1 FGFR4 UBE2W PIAS4 RC3H1 TCF20 KRTAP9-4 MAP3K12 PJA2 CELF1 CD151 TSC2 EP300 COP1 PARP6 ZFP3 CFAP74 SPDEF DDC RPL10L NRG1 JMJD1C SMG6 DHH MINK1 TUBA4A FNDC5 OLFM1 HROB PTPRG ARL3 BYSL HACD2 SSBP2 MEF2C LOXL4 MUC6 XYLB TMEM126B SLITRK6 HOXB5 TLCD3B PFDN1 SEMA3F CAMTA2 KRTAP4-7 SLC51A H4C3 SIK3 VCL PPM1K SDCCAG8 POFUT2 GNL3 TMEM52 RBM19 LRFN2 FSTL5 PPP4C CCNL1 FRAT1 TCF7L2 C17orf58 PPP1CB MOK CNIH2 BOLL LIMD1 PHF2 ZNF232 MAST3 MED23 PLCB1 CNOT12 STRADA RCN1 DCP1B OLA1 C11orf58 ANKK1 STOML1 ZNF142 NEXN H1-1 FAM89B CATSPERZ SEMA6C IFT57 SMARCD2 COMT SERF2 SLIT2 MSI2 HSPE1 ZIC4 SPOCK1 SRM PPP1R3B GOLGA2 ALKAL2 DDX27 CILP2 ARHGDIG PIGL NICN1 SLC25A11 MAFF SEMA6D ERICH3 PLEKHA5 PIDD1 PRRT2 POFUT1 PSMD3 ETS2 CMTR2 HMGA1 SLCO3A1 OARD1 RAP1A SIM1 CPNE4 KCNK3 ANKRD6 HOXB2 NOB1 GALNTL6 AHSP ADGRL2 PLEKHG5 PATJ BMAL1 GPX1 SPATA31H1 ALPK1 ETV5 CSF3 POU3F3 TCERG1L
